Paper: PMC8375151
Gene lists read by software from the paper's tables and supplementary files (Rummagene). Names were converted to human gene symbols, whatever the organism studied; row order is not kept.

Column: fimmu-12-696069.nxml--Primer
Caption: data were analyzed using the threshold cycle (2−ΔΔ Ct). The primers are shown in **Table 1**  The primers used for qRT-PCRmiR-130a-3pTGF-β1Col IIL-4IL-13TIMP1iNOSMMP2Arg-1α-SMACCL2CXCL2CCL3CCL4MAPK1TGFBR1TGFBR2cel-miR-39 5’GAPDH
Genes (12): CCL2 CCL3 CCL4 CXCL2 GAPDH IL13 IL4 MAPK1 MMP2 TGFBR1 TGFBR2 TIMP1
